Paper: PMC10776870
Source: Rummagene, which extracts columns of genes from supplementary tables. Genes are given as human symbols even where the study used another organism, and not in the table's order.

Column: 41598_2024_51261_MOESM9_ESM.xlsx-Table_S7-Table_S7_Interferon-signalling_pathway-related_gene_expression_profiles_in_Dahu_skin_and_human_lungs
Caption: were expressed in the Malayan pangolin’s skin and/or human lungs (Fig. 2E; Supplementary Table **S7**)  Supplementary Table S7
Genes (131): VCAM1 TRIM3 ARIH1 NUP214 SEC13 EIF4E SAMHD1 CD44 RPS27A RANBP2 KPNA2 TRIM22 KPNA4 NUP160 NUP85 NUP93 UBE2E1 ADAR NUP58 FLNB PTPN2 PTPN1 TRIM5 HERC5 STAT2 TRIM68 OAS3 RSAD2 OAS2 NUP88 MID1 IRF7 RIGI KPNA3 IP6K2 HLA-A PRKCD CAMK2G JAK1 IFNGR2 TRIM25 TRIM38 AAAS NUP188 ISG20 EIF4A2 EIF4A1 IFNA6 EIF4G1 TRIM29 EIF4E2 KPNB1 IRF2 PML IRF6 OASL BST2 NUP43 SUMO1 NUP50 SOCS3 STAT1 HLA-DQA1 GBP4 GBP5 EIF4A3 CAMK2D ABCE1 IFITM3 TYK2 NUP35 IFNGR1 XAF1 IFI6 IFI30 MAPK3 SOCS1 IFNAR2 B2M GBP3 EIF2AK2 NUP205 UBC EGR1 UBB RNASEL IFI35 OAS1 TRIM8 PLCG1 HLA-B ISG15 IFIT2 IFITM1 RAE1 IFIT1 HLA-DRB3 NUP153 EIF4G3 IFITM2 IFIT5 SEH1L IRF9 PTPN11 HLA-DQB1 PIN1 PPM1B NUP62 IRF1 GBP1 PTPN6 KPNA1 PTAFR FCGR1A EIF4G2 IRF5 UBE2L6 FLNA TRIM14 MX2 NUP98 MX1 IFIT3 TRIM21 PIAS1 TPR ICAM1 UBA52 NUP54 TRIM26 IRF3
